Paper: PMC5986548
Source: Rummagene, which extracts columns of genes from supplementary tables. Genes are given as human symbols even where the study used another organism, and not in the table's order.

Column: main.nxml--Gene
Caption: clinical significance. However, In-silico tools predict some of these variants to be disease causing (**Table 3**)  Variations identified in the studyRYR2JPH2KCNJ11ABCC6DSPKCNH2MYPNDSG2SCN5AAPOBVCLKCNE1ADRA2BMYH6CACNA1CNPPAJUPCACNA1BCACNA1D
Genes (19): MYH6, DSP, ADRA2B, RYR2, JPH2, NPPA, KCNH2, MYPN, KCNE1, VCL, CACNA1D, KCNJ11, DSG2, JUP, ABCC6, CACNA1C, CACNA1B, SCN5A, APOB
